Paper: PMC10339972
Source: Rummagene, which extracts columns of genes from supplementary tables. Genes are given as human symbols even where the study used another organism, and not in the table's order.

Column: animals-13-02089.pdf-3-Gene
Genes (21): ACKR3 BMF CD2BP2 DOCK1 EXTL3 FAABTP GSS GULP1 ME2 MRPS2 NCOA2 NEMP2 PPP4R1 PRSS55 PTP4A1 PUM1 RRAGC RXRA SLCO5A1 SMAD6 TMEM65
